Paper: PMC9249764
Source: Rummagene, which extracts columns of genes from supplementary tables. Genes are given as human symbols even where the study used another organism, and not in the table's order.

Column: 41420_2022_1093_MOESM1_ESM.xlsx-IAD104573_targets_final-Gene
Caption: AmpliSeq Designer, containing 214 genes associated with apoptosis, VEN response, or leukemic signaling (Table **S1**)  Table S1
Genes (207): FOXO4 MDM2 DDIT4 BCL2A1 CDX2 DAXX PIK3CA FAS PMAIP1 MAP2K4 TNFRSF13B MDM4 AFF3 STK3 EP300 FOXO1 CASP10 CASP3 BIRC5 DAP NOTCH2 BAD CSNK2A1 PAWR BAK1 DNMT3A HOXA9 BIK NFKB1 CASP1 TNFSF13B BIRC2 ATM CASP5 RB1 MTOR IL10 TRIM24 VDAC1 TNFSF13 GAB2 BBC3 BCL2L11 AKT1 CCND1 ATF1 HOXA3 CASP9 BCL2L10 KRAS BAX XAF1 VCP TRAF6 TNFRSF10A RUNX1 MAPK3 VDAC2 RPS6KB2 TSC1 YAP1 SETD2 BCL2L2 BCL6 DUX4 ESR1 PAX5 RPS6KA1 PIK3R1 APAF1 FASLG IKZF1 CASP14 HDAC9 PDCD6IP MELK NOTCH4 NOTCH1 TRADD PDCD4 FAIM MXD1 ROS1 BCL2L13 BCL2L1 ARID1A MAP2K1 MAP3K11 POLR2A XIAP FAF1 RPS6KA3 CDKN1B WEE1 TP53 THEM4 CASP2 FHIT CASP7 STK26 KMT2D PRKCD STAT5B HRK BCL2 POLR2B FLT3 TET2 CDKN2A SIVA1 ERG GSK3B TNFRSF13C ATRX NF1 TNFRSF1A FLT1 HTRA2 LYN CASP4 RICTOR CDKN1A WWOX STK4 BACH2 CASP6 CREBBP CRLF2 MAP2K3 BIRC7 PTPRS CELSR3 MYC DAPK3 TNF FADD BID PDK1 PTRH2 FOXO3 SH3RF1 PHLDA3 AKT2 KDM6A AIFM1 FLCN RHEB YWHAZ MAPK1 MAP3K12 MAPK14 TSC2 EZH2 DEPTOR STAT3 BCL11A NOTCH3 CREB1 RAG1 AVEN JAK1 TRAF3 DAPK1 CASP8 BIRC6 STAT5A ASXL1 MAPK9 AKT3 CFLAR STK17B MAPKAPK2 BTG1 RGCC BMF EIF4EBP1 ATF2 MAP2K2 PTPN11 MCL1 PTEN MAX FOS PIDD1 GZMA MAPK10 MAP2K7 DIABLO MEIS1 DOT1L BIRC3 TNFSF10 BRAF MAP2K6 ETV6 TWIST1 GZMB PEA15 JUN MKNK2 HOXA5 EIF4G2 JAK2 IL7R IL7 GSK3A NRAS
